Gene lists read by software from the paper's tables and supplementary files (Rummagene). Names were converted to human gene symbols, whatever the organism studied; row order is not kept.

Genes (1042): GSPT1, NFKBIA, CDC5L, IL27RA, RAD51C, TPM1, ID3, GP2, AEN, CEP55, CUL1, TUBB2A, MGA, NEU1, CAMKK2, MFGE8, PPID, RGCC, TROAP, IPO7, CACNG4, CYB5B, NCAPG, LANCL2, NXT1, DICER1, RSL1D1, XBP1, WT1, HLA-B, SLC8A2, SEC23A, XPC, CTSH, DMWD, SORL1, B3GNT2, RECQL4, APBB1, EVI2A, DDX11, RBM38, SRPRB, JUN, WNT10B, CHST2, H3C12, RTN4, TRAF3, ARHGEF3, RUNX3, CORO1A, ARHGAP15, CTSC, EEF1E1, ARHGEF10, MAT1A, POLR1C, DLGAP5, EMP3, LAPTM5, CLK1, ALDOC, TAS2R1, CFDP1, TNFSF4, NCOA4, UCHL3, IGF2BP3, LILRB3, NEK2, EBAG9, BAG2, TRIAP1, SGK1, CENPA, MAP3K7, NCK1, ACAP2, RAB11FIP5, CFTR, CHI3L2, EIF1AX, PFKFB3, SLC29A1, CD46, H2BC9, LAT, DCP1A, CD70, PTPRC, ABCC1, RGS16, RHOT2, PIMREG, PTS, ASPM, CRYZ, CELF2, FSCN3, NCOA3, ASRGL1, WDR43, CDCA3, AP1M2, ZNF217, TRAF3IP2, PLA2G6, MRPL49, KCNN3, PPP1R12A, POU2AF1, HIVEP2, NUSAP1, HES1, TARDBP, PBK, PCMT1, TWNK, CHSY1, SLC43A3, RUFY2, RBM12, SLC25A32, UCP2, FOXJ2, IMP4, ATP9A, ATF5, BTG2, STK17A, RAC2, LMO2, RACGAP1, PTP4A1, LGMN, HMG20B, HMMR, PLXNA2, CR2, YWHAH, TENT4A, UBASH3A, FBXL5, BUB3, ICOS, DIPK2B, TRAF3IP3, AKAP13, FASN, STAB1, ZNF140, PQBP1, MYO1C, HK2, HDDC2, CYC1, SRPK2, NARS1, IDH1, BAZ1A, EXTL2, SYNCRIP, RHOF, MMP19, AZIN1, DCUN1D4, SLC16A1, TNFAIP2, MAP2K6, TNPO1, VARS1, PTGER4, HERC5, PLK1, CDCA8, PRKCH, PSRC1, KBTBD11, NUP98, RPS19, EIF4EBP1, TIMM44, ALAS1, TAF11, UBE2K, ZKSCAN1, RABGGTA, LARGE1, RNF11, ARF4, CKS2, MELK, NET1, H4C3, RYBP, SUSD6, GMDS, IDI1, ABHD4, ARHGAP19, ARIH1, FTL, SASH3, CENPE, IMP3, ANKRD27, NDC80, RUBCNL, RDH11, DNMT3B, KIF15, POLR2F, ZZZ3, MREG, RAD21, MAST2, IFRD1, TAF7, CDKN2C, SPDL1, DDX3X, GPSM2, SATB1, ZNF432, MRPL4, SERINC1, ARID4B, RBM25, GNRH2, GUSB, BCL6, BHLHE40, SORD, UAP1, TRIM29, IPO5, CEBPG, GAR1, BCAT1, VAMP7, PNO1, MT2A, RLF, CHST12, PAK1IP1, RNF13, TRAT1, GDPD5, MACF1, FUT8, EPHA3, HMGCR, UGT2B28, KCNN4, DDX17, ACLY, NOP16, HMGN4, IL32, PRMT5, PI4KB, H2AC17, CREBZF, PIDD1, TCTN2, RELB, ADO, GIMAP6, OPHN1, TOB1, TPX2, NARS2, UBE3A, CPNE6, ENDOG, MRPL12, STAT6, PSIP1, MOCS1, ESPL1, ACAT2, UBC, CDKN1A, RABEP2, PDK1, BUD23, DPH5, STK39, RCBTB2, BNIP3L, GSS, TNIP1, ARHGAP45, CLK4, CD47, PRDM14, RGL1, SDHB, CLPX, ATG12, GIMAP5, GTSE1, ACTL6A, PLPP1, MDM2, PUS7, PTPRN2, ACACA, PPP2R5C, SCD, CALCOCO1, RECK, CCNE1, MCFD2, PER2, SMC4, TXNIP, GRSF1, POLR3E, RNF6, SHLD2, NAMPT, HTATSF1, PEX3, AK2, TRIM14, ANP32A, RAB15, WDR3, GDE1, RHOT1, PAPOLA, SELL, SYNE2, IVNS1ABP, UBE2B, SLC4A1AP, SF3A3, MKRN1, BAX, EI24, SPN, SLC25A16, BTG1, SUB1, HAT1, MAPK6, UBE2G1, TAB2, GTPBP4, ENSA, ACTL8, KIF4A, PMAIP1, GOLGA5, OXSR1, TNFAIP3, PLEKHB2, TRAF4, RNF122, KRAS, IFFO1, CD44, CCDC86, SRP72, LTBP1, PFKFB1, BEST2, EIF1, CDC20, CKLF, GNA15, MDN1, ESR1, PRPS1, FASTKD3, RHOH, DDIT4, CCNA2, PRKCQ, MAPK1IP1L, EXOSC7, MRPS2, NOC3L, TIGAR, SKP2, SELPLG, VEZF1, CHD4, CCNG1, ANXA1, BCAP31, TMEM97, MMP14, NFKB1, HLA-DOA, CHUK, KDM3A, ASCC3, CDK7, SPDEF, DDR1, BIK, YTHDF3, PPM1D, MYH10, NME1, DZIP3, PSG9, ZNF337, ETF1, NUP153, ASF1B, BYSL, NUDT15, EBNA1BP2, CLIC4, BIRC5, PFDN2, CENPU, SMS, SEC62, CYP2C9, STRA6, LRRFIP1, ATP2B4, DENND5A, SACM1L, SEMA4D, KPNA2, H2AX, KIF14, PRY, CD38, TBC1D25, EIF5A, LAP3, FOXM1, MRPS28, TNFRSF1A, PCLAF, MTDH, NEK7, SCP2, CBFA2T3, LAMTOR3, GUCY1B1, SYNGR2, LRP8, ATM, IER5, FBXW7, FBXO11, TPST2, AGRN, PNN, ANAPC10, ABI1, PDGFA, ZNHIT6, FADS2, NIPAL2, TSTD2, MXD3, ISCA1, POU3F2, MGAT2, DESI2, ZC3H15, TPD52, TBL1XR1, FANCF, ZNF292, GLP1R, PAIP1, PDE3B, FOXH1, SGSM2, WWP1, RIT1, DNAH17, RNMT, ACAA1, THBS3, PDSS1, FDXR, ZMIZ1, DIMT1, RHD, GLS, TBC1D8, ZNF552, PRKCB, NFKBIB, ECE1, CYP51A1, KIFC1, ASS1, IGFBP4, IL2RB, MYO7A, U2AF2, MTHFD2, HSPA4, CEBPB, SS18, MYBBP1A, AP1G2, TNFSF9, CDC25B, ZMAT3, MEX3C, RABGGTB, JARID2, RAB21, PTCRA, INSIG1, RANBP6, PRPF39, FRMD4A, NRN1, DR1, PHB1, MCM5, GNL3, ZBTB1, SNAP23, ARHGAP25, GLRX, ASAP3, HMGCS1, SNUPN, CTSV, ETS2, SEC24A, CYP3A4, SINHCAF, CALM1, TGIF1, CROT, RRP15, ARL6IP1, CENPF, SCN3A, HSD17B11, CCNE2, ZWINT, CHRNA3, SLC5A5, NOLC1, FOXO3, ARMCX3, PRELID3B, FBXL14, CKAP2, CD2, MKNK2, VCPKMT, CCNB2, SMC3, DHCR7, MRPS12, ATP10D, YRDC, EMC2, PLK3, REV3L, UBE2C, RBM4B, TFE3, PKM, TFB2M, PAK2, SPEN, SLC38A1, OSBPL8, ISCU, TM2D3, TBC1D4, BZW2, DLEC1, ADD3, TASOR, ZNF277, SH3BP5, ANKRD13D, SLC30A5, DHX29, VPS26A, ADAM9, MYBL2, ATP11B, RPP40, NPTX2, MAPKAPK5, HOMER1, COQ8A, MUTYH, TP53, NELFA, PUM3, FAS, VCAN, SQLE, SPAG5, SESN1, ATF2, LDLR, EIF4E, ZNF195, LSM14A, TRANK1, FAM111A, NOD1, DNAJA2, MAK16, NEIL3, TNFRSF10B, LIG3, C8orf33, GCH1, TASP1, UNC5B, TCF7, EXOSC5, DRAM1, MID1IP1, LAMP3, TMEM123, CCNB1, LAMP5, FKBP11, CNOT8, RUFY3, CPSF1, CDK5RAP3, WDR48, YEATS4, CCNF, TRA2A, ZFAND1, RRP1B, RASAL1, NUDT6, TOP2A, IFI35, PDLIM1, ASMTL, GAPVD1, AIMP1, LAIR1, RRM2, ZBED4, IGHMBP2, SRRM2, PAX6, PRMT1, ZNF835, ACTR3, PRPF40A, CD83, CDC25C, PRKX, SMARCA5, SEC63, ANXA4, EDEM1, BUB1, PRP4K, RALGDS, VANGL1, PPIF, PDCD11, NDUFAF4, REL, BIRC3, CDC50A, STAU2, ADA, ITM2B, STX4, SEH1L, ARF1, DPYD, CASR, AURKA, NR4A3, GJA9, DNTT, AMPD3, CCDC59, LARP1, SLC7A11, INTS13, ACTR6, TRIM22, POLRMT, SYNE3, MAP4K4, NGRN, TBL1X, DUSP2, SMURF2, LILRA4, WSB1, IFITM1, ARHGAP33, H2BC5, PJA2, SRSF3, MBOAT2, ZNF184, ERGIC2, SLC7A1, RNF144A, HIPK1, BAIAP3, BORA, PLEKHG3, TAL1, GUK1, SPRED2, CDKN1B, TRAF5, ARHGEF6, NEO1, PCNA, PHLDA3, KDM5B, KLC1, TRIM32, SLA, DENND2D, SSB, NSDHL, ANKRD36B, GLS2, DDB2, ST7, RRM1, TAOK3, CLEC2B, GSDME, URI1, TRIOBP, ENO1, NAA15, H2BC12L, SOX13, ITK, FYB1, MYBL1, NFATC1, SPSB3, UBE2J1, WAPL, BUB1B, B4GALT5, PIKFYVE, NKX3-1, FEZ1, DAAM1, RAB7A, MIEF1, PUS1, AQP3, RBPJ, GATAD2A, CCDC90B, RAN, TNFAIP8, RFX5, BAG1, PEX5, KIF2C, RSL24D1, NOL7, SLC39A8, EIF3J, NUFIP1, AFF1, IBTK, ZNF24, MRTO4, TACC3, RAD23B, NFE2L2, CCNJ, GRPEL1, U2SURP, KIR2DL5A, UBE2N, ADM, RAB33A, AFG2B, THOC7, PDLIM2, SLC7A5, LDLRAD4, UBAC1, ACKR1, GALNT6, MSX1, SUCLG2, PIK3C2B, SDF4, DNAJC2, DAAM2, EIF4A1, HACD2, SYT2, PRKAR2B, FAM53C, SIPA1L1, NFX1, CIB1, KRT83, BIRC2, SHMT2, TPBG, EIF3B, DDX21, KIF11, PTRH2, SIX6, ALDH3A2, MBNL1, POLR2K, FANCI, DHCR24, TBXA2R, PLCD1, RIOX2, ACSL3, ARHGEF18, GTF2B, LAMP2, E2F1, TUBB, MYC, SAP30, SLIRP, MST1, CDC27, PRKAB1, TPD52L2, RLIG1, TGIF2, CCHCR1, SRSF7, KRCC1, RNF19B, DKC1, AMZ2, OSBPL3, PIGR, BSDC1, ST6GAL1, WIPF1, JUND, YARS1, SC5D, CARS1, NREP, MRS2, NINJ1, SPART, FXYD2, ZNF528, HLA-C, MED28, YIF1A, NT5C2, SRGN, GAL3ST4, KRR1, LSS, TSPAN1, PCNX4, DNPEP, P4HA1, COL5A1, TXLNA, IGFBP2, MEFV, RPS27L, DHRS3, MED17, OIP5, ARL4C, ALDH1B1, PDLIM4, NOAZFP, ERBIN, TOX, SMNDC1, AIMP2, ABCF2, MNT, PRC1, NUP88, CASP8, RNF111, TAP1, BTG3, ECT2, SNRPA1, SOX4, SCD5, FANCA, SLC30A3, LIMK2, MAN2B1, CRY1, PRCC, TNFSF10, LYPLA1, PFDN4, VAV3, ATP2C1, FAM216A, MPPE1, EIF6, CNIH4, GPR153, CXCL8, RBM14, SUN2, MAGOH, LTB, TM9SF3, LCP2, EPOR, PDCD2, CCR7, RPL37A, PUS3, IL36A, ALOX5AP, TASOR2, ATF3, NDST3, MKI67, PPP2R3C, GRB10, ALDH3B1, DDX3Y, KLHL7, PLEKHF2, RAB22A, TARS1, KDM6B, MRPS17, EDA, ZNF202, GLUL, ANXA7, SACS, THOC6, FUBP1, ARL5A, PRDX4, SEC61A1, CIT, NTRK3, MPHOSPH10, TBCB, MRPL57, BID, PXDN, ZBTB11, RIPOR1, PIK3R1, APOBEC3C, FTSJ1, PNMA1, CCR9, RAB2A, TSLIG3A, PHGDH, PTTG1, PPP1CB, CFAP20, NUP160, GPI, HSPA13, IER3, CD69, DDX18, NUDT4, RPL38, PPRC1, SH3TC1, MSMO1, TTK, LIG1, H3C4, CCNG2, PPAT, TSEN2, FNDC4, RASGRP1, AURKB, STOML2, VAMP1, LIF, PECAM1, CSTF2T, AMHR2, TMEM50A, C1QBP, VLDLR, CHMP2B, LGALS8, HNRNPC, PRKCI, BNIP3, TRIB2, IRAG2, EFHD2, FDFT1, MXI1, TOMM20, ALCAM, GNL2, GADD45A, KIF20A, PDE4C, SRM, OPTN, VEGFA, SLC7A6, DNAH3, H4C1, ZNF593, TGFBR2, DLG1, PSMB9, LRPPRC, KCNS1, CDKN3
Column: 1471-2105-11-36-S1.XLS-40_clusters-Gene_Symbol
Caption: By using a previously published dataset [**1**]  Additional file 1A complete list of 1,312 selected gene probes. Here we listed the 1,312 most relevant response probes to ionizing radiation based on the selection of Fisher's linear distriminant. These probes were further assigned to 40 clusters according to their expression profiles across all time points. The detailed information of each probe includes Gene title, GO information, nonlinear model estimation errors, gene regulation state, time delay effect, gene regulation state based on event method or correlation methods  Click here for file

Genes (24): CDK5RAP3, RRM2, ADA, TRIAP1, ITM2B, ZWINT, CHI3L2, NCOA4, RTN4, GSS, GUSB, PCLAF, RPS19, HLA-C, RRM1, DDX11, CENPU, TUBB, NME1, HLA-B, RPL38, MTHFD2, PCNA, LAPTM5
Column: 1471-2105-11-36.nxml--Gene_Symbol
Caption: was applied to search for the p53 consensus binding site. The results indicate that ~7**2**  Putative p53 target genes predicted by our methodMYCSORL1HERC5CD38PARCXPCPRKAB1RAD51CISG20L1PLK3LIFLTBP1TRIM22NEO1CFTRCCNE1IER5CDKN1ABAXBIRC5KRASJUNDMDM2BIDGADD45A

Genes (24): KRAS, BIRC5, AEN, PRKAB1, MDM2, TRIM22, XPC, LTBP1, RAD51C, PLK3, CD38, NEO1, CFTR, BAX, CCNE1, MYC, LIF, HERC5, CDKN1A, BID, JUND, SORL1, IER5, GADD45A
Column: 1471-2105-11-36.nxml--Gene_Symbol_1

Paper: PMC2832896
